Gene lists read by software from the paper's tables and supplementary files (Rummagene). Names were converted to human gene symbols, whatever the organism studied; row order is not kept.

Genes (220): CLEC10A, USP17L12, TMEM120B, STX1B, TYRO3, FOSL2, RERG, ZBTB16, SSTR4, SH2D1A, SPDYA, GJC2, HAGHL, GAGE10, SYNPO, SLC5A3, DUSP1, FAM177B, PTGDS, TMC5, PLAT, CRYAB, LENG8, ELOA2, RFC2, WSB1, SRGAP2B, CRHBP, ZFAND5, NOP9, FOS, HNRNPA2B1, LDB2, BCAM, ATOH8, NR4A1, ARID3C, RSF1, PRAC1, CIB4, PSMD10, YWHAZ, C8orf88, MYH9, PDXDC1, CEBPD, PREX2, ITGAV, DDX17, MYLK3, CCDC184, RAN, ZNF75A, PNPLA2, IFI30, RPS26, CSRNP1, DHH, GADD45B, APOD, FERMT2, BMERB1, NUTM2G, SPTAN1, ZNF845, JARID2, ITM2B, MYL9, TPI1, MT1G, CD74, PTK6, SORCS3, CCL3, AQP1, AIF1, CLINT1, PKD2, PLPP3, TMEM50B, AKAP12, FKBP5, TBCB, H2AC14, PHAX, PCOLCE2, H3-3A, ZFHX4, SORT1, CYLC2, CEP41, CDKN1C, NEBL, C11orf21, PLGLB1, MAP6, EIF3C, TASOR2, GPAT2, KDR, IFI6, KIR3DL1, PAEP, PLPP1, CD79B, RNF115, DEFB112, ESM1, CHI3L1, IGFBP5, STATH, PKNOX1, PARVA, USP17L11, AURKAIP1, NXPE2, MT1X, ZNF888, FCF1, KRTAP10-3, ZNF587, C4orf46, ZFP36, IGFBP7, FGF1, RAPSN, TPPP3, SF3B1, ENPEP, TSC22D3, COIL, EGR1, HTRA1, CTSD, TCIM, EPAS1, DUX4, MRGPRE, CDH8, CALML3, PIH1D2, FAM171B, TNS3, PPP1R17, CITED2, DRD4, PLA2R1, ZNF417, APP, GPC2, BRD4, TIMP3, PRMT8, CCDC107, H1-1, CLEC3B, HIF3A, ZNF776, RGS2, ST6GALNAC3, CRKL, IL33R, ERH, ERRFI1, GOLGA8A, PDIA6, CCN1, OS9, ARRDC4, LYRM2, ORM2, TSC22D1, RCAN1, KRTAP12-2, SPDYE16, MYRFL, SPOCK2, TOB1, GABBR1, MAL2, IGF2BP3, H1-6, ACTN4, TAS2R50, CD47, DUX1, SHKBP1, PLCE1, FLT1, GAGE1, ZNF28, BGN, SPANXN2, TBC1D3C, LAPTM4A, ZNF229, CCN2, SGK1, PDK4, PRKAR1A, LMNA, SPINK8, CD9, VEGFA, ZNF723, DUX5, NPNT, NDUFB7, FLOT2, S100A6, CLIC5, GNAI2, DDIT4, ARMH4, RHOB, SP7, JCHAIN, MYL6, ZNF705A, XRCC2
Column: 12882_2026_5171_MOESM1_ESM.xlsx-Control_vs_E1-Unnamed_0

Genes (338): OLFML3, GALR3, CDC42EP5, LYRM2, SLC15A4, NDUFAF4, SH2D6, EIF3C, FAM13A, KLHL27, DNAAF10, ZNF723, CBLC, MT1E, KANK3, ULBP1, PTP4A3, BCL2L12, GAGE1, PMM2, FAM13B, AMZ1, ZAR1L, GABARAPL1, ZNF461, NUTM2G, CPNE5, KPNA3, IMMP2L, KIR3DL1, PXN, EPC1, MCM2, HCRT, PHF11, DUX4, CCDC184, SLC24A4, ZNF625, C22orf42, SAMD4B, MASP2, STX1B, PRPF3, KRTAP10-3, PLOD3, DEFB128, IFT20, ZNF776, WDR89, TMEM160, ZNF66, ZNF841, SP7, FAM131C, TYK2, LMNA, KRTCAP2, FERMT2, IGSF6, OR9Q1, DHRS1, TDG, QPCTL, RGL4, SPTBN2, APBB3, SLC29A4, GALNTL5, MUC5B, USP17L11, RRN3, POMT1, MBD3L2, TLR5, PRKAR1A, KCTD11, DOK4, COIL, NSUN7, DOK3, TCIM, SYT2, KRTAP10-7, ZNF28, CFAP221, PABIR1, ZNF469, CCL3, RASA4, GOLGA6L6, ZNF669, SULT1A4, PKNOX1, IGFBP5, AKR7A3, SLC66A1, LDLRAD4, APBA3, CPLX2, DTD2, LIMD1, EVX1, NXF2, DUX1, SGPP2, MEP1A, DLGAP3, CRABP2, LRRC25, MYBPHL, PRAMEF6, USP17L12, SLFNL1, NFKBIL1, PRKX, PPP2R2B, GJC2, CLEC3B, CARF, OR4Q3, PSEN1, EME2, KRTAP5-7, PRMT8, PTMS, PARM1, HES4, CREG1, KCNK6, SGCA, TAL1, TBC1D3C, CYP4Z1, NKX6-2, CKS1B, KCNE1, PCDH7, NFKB2, FOXS1, SORBS1, GDF1, ZNF616, KRTAP9-2, RPL26L1, TP53BP1, ELOVL5, SMIM10L2B, FRG1, RAET1G, MCRIP2, TASOR2, SPATA3, SPDYE16, TTC34, ADGRD2, EFNA2, KRTAP4-7, ALG14, ARHGEF35, BTBD19, KRT34, ZNF317, HIF3A, NDUFB7, NXNL1, MRGPRD, CPTP, TMEM50B, KRTAP19-1, FCF1, DAND5, CALML3, KRTAP12-2, LINGO1, CCDC107, RAPSN, ERH, ZIC3, OR10A4, SLC35E4, MAFA, KCNJ4, GFM2, C4orf46, HAGH, UBALD1, FOXB1, OR2A14, PPP1R3B, CES4A, PKNOX2, EEF2KMT, ANO2, OR9G4, LMTK3, RCAN1, NRROS, RSF1, BCL7B, KRTAP5-1, SLC34A3, KLRC2, DEFB103A, SCAF1, NFE2L3, ARL8A, CDR2L, PLPP1, PTK6, GP9, ITM2C, CCDC69, BAGE3, SESN2, TSPYL4, ENHO, KRTAP12-3, ROGDI, MLH1, MEI1, ECE2, RBM20, TNFRSF18, TMEM231, TRMT9B, TSPY1, LAT, PDGFB, TMEM86B, FOXD4L4, SLC36A1, ZNF845, DTX3, MRGPRE, ZDHHC12, UNC5A, C1orf116, PRIMA1, ELOA2, CTSD, HCST, AGPAT1, COX6A2, DUX5, PGAP3, AURKAIP1, IFNL4, PHAX, CRYAB, OR5V1, JARID2, SAMD10, GRIN2C, GPAT2, GOLT1B, TAS1R3, SLURP1, NICN1, GABRG2, KLHDC8B, PIGM, DMRTA2, RHBDD2, SPIN2B, FAM3A, DRD4, SLC50A1, CCDC86, XRCC2, C11orf21, DEGS2, NOTUM, RNPEP, UTF1, PLA2G3, CYP2D7, IFI6, NKX2-4, DCAF12L2, XKR4, BMERB1, STOML1, NBPF15, ZNF587, FRAT2, ZNF417, SLC35F2, DDX4, DUOX1, LECT2, ROPN1B, HOXB3, ZNF420, C8orf74, RAN, LBR, PCBP1, CRKL, ELN, ICAM5, MTA1, SSTR4, CDX2, ZNF117, CHRFAM7A, KRTAP5-8, CXXC1, KHSRP, PRAC1, DAG1, WNT8A, ELAVL3, CYSLTR2, RPS26, CLSTN1, PTPRCAP, PLIN5, COL1A2, FLOT2, CAMK2N2, TGFBR3L, NCK2, GPR4, ORM2, RAB26, POLR2E, TSC22D3, MMP11, NPIPB6, RNF212, CWC15, PTGFRN, ZCCHC10, METRNL, CLEC10A, ASS1, CD79B
Column: 12882_2026_5171_MOESM1_ESM.xlsx-E0_vs_E1-Unnamed_0

Paper: PMC13625424
